Paper: PMC10166788
Source: Rummagene, which extracts columns of genes from supplementary tables. Genes are given as human symbols even where the study used another organism, and not in the table's order.

Column: mmc1.docx-0-Gene
Caption: Supporting Figures S1–S4 and Table S1
Genes (6): CEPT1, CHPT1, GAPDH, PCYT1A, PCYT1B, PGK1
